Paper: PMC7890893
Source: Rummagene, which extracts columns of genes from supplementary tables. Genes are given as human symbols even where the study used another organism, and not in the table's order.

Column: 13046_2021_1865_MOESM5_ESM.xlsx-C-SupplementalTable1C_Gene_expresion_of_hallmark_EMT_genes_by_miR-34a_expression
Caption: Pearson correlation coefficient measuring its correlation with miR-34a expression, with Bonferroni-corrected p-values (Supplemental Table **1**)  Additional file 5: Supplemental Table 1. A. Gene expression correlations with miR-34a expression. B. GSEA gene sets (hallmark and positional) with FWER < 0.05. C. Gene expression of hallmark EMT genes by miR-34a expression
Genes (49): CALD1, CALU, CD44, CDH11, COL12A1, COL4A1, COL4A2, COL5A1, COL5A2, COL5A3, COL6A3, COPA, DST, EDIL3, FBN1, FLNA, FUCA1, GJA1, GREM1, ID2, INHBA, ITGA5, ITGB1, ITGB3, LAMA2, LAMA3, LAMC1, LOXL2, MFAP5, MMP2, MYLK, NID2, NOTCH2, NT5E, PDGFRB, PTHLH, QSOX1, SAT1, SERPINE1, SERPINE2, SNAI2, SPOCK1, TGFB1, TGFBI, THBS1, THBS2, TIMP3, TNC, VEGFC
